Paper: PMC12593099
Gene lists read by software from the paper's tables and supplementary files (Rummagene). Names were converted to human gene symbols, whatever the organism studied; row order is not kept.

Column: jamanetwopen-e2542750-s001.pdf-1-Unnamed_0; jamanetwopen-e2542750-s001.pdf-2-Unnamed_0; jamanetwopen-e2542750-s001.pdf-3-Unnamed_0; jamanetwopen-e2542750-s001.pdf-4-Unnamed_0; jamanetwopen-e2542750-s001.pdf-5-Unnamed_0; and 7 more
Genes (5): HYCC1, F2, DCX, LTA, F3
